Paper: PMC7985093
Gene lists read by software from the paper's tables and supplementary files (Rummagene). Names were converted to human gene symbols, whatever the organism studied; row order is not kept.

Column: fgene-12-617350.nxml--Gene
Caption: patients with GBM based on both the Cox proportional hazards model and Kaplan-Meier model (**Table 1**)  Survival analysis of all hub genes showed 8 genes with a prognostic valueSTX1AMMP9ITGA5SYT5PTPRNIBSPPTX3TIMP4
Genes (8): IBSP ITGA5 MMP9 PTPRN PTX3 STX1A SYT5 TIMP4
